Paper: PMC10666330
Gene lists read by software from the paper's tables and supplementary files (Rummagene). Names were converted to human gene symbols, whatever the organism studied; row order is not kept.

Column: 12964_2023_Article_1296.nxml--Gene
Caption: alteration in multiple genes (oncogenic and tumor suppressor genes) such as cyclin-dependent kinase inhibitor **2**  Onco-suppressor and oncogenic factors involved in melanomaMC1RCDK4BRAFCCND1RAS and NRAS (neuroblastoma RAS viral oncogene homolog)c-KITGNAQ (guanine nucleotide-binding protein G(q)) and GNA11 (guanine nucleotide-binding protein subunit α-11)P53TP 53P16BCORL1PPP2R3B (gonosomal protein phosphatase 2 regulatory subunit B, beta)RASA2 (RAS p21 protein activator 2)PTENCDKN2A
Genes (9): BRAF, BCORL1, PTEN, MC1R, CDK4, TP53, PPP2R3B, CCND1, CDKN2A
